Paper: PMC4673144
Source: Rummagene, which extracts columns of genes from supplementary tables. Genes are given as human symbols even where the study used another organism, and not in the table's order.

Column: oncotarget-06-22038-s002.xlsx-MST_Loci_All_Cancers-LGG_Gene_Symbol
Genes (130): ABCC9, ABCD3, ACAD11, ACOXL, ADGRA3, AKR1D1, ANKRD17, ARID1B, ARSK, ATG3, ATL1, ATM, ATN1, ATP6V0A4, BEND2, BMP5, CATSPER2, CBS, CCDC88A, CD163L1, CD226, CDC16, CDH16, CDK5RAP1, CDS1, CENPE, CEP250, CHODL, CHTOP, CLASP2, CNOT4, COL17A1, COPS4, CPE, CRISP1, CSN3, CT45A1, DAAM1, DDX20, DENND3, DENND5A, DIP2B, DNAJC13, EPB41L5, ETFBKMT, EVC, F13A1, FAM241A, FBXW10B, FGD6, FUBP3, GFM1, GRID2, GUSB, HAVCR2, HTRA4, IFT38, INTU, ITSN2, KCNK10, KCTD20, KIF13A, KIF1B, KLHL3, LAMP1, LDHB, LGALS3, LNX2, LRRK1, MANEA, MYCBP2, MYH15, NBPF1, NCOA7, NCOR1, NDUFAF6, NEO1, NMD3, NRP1, PCK2, PDGFB, PDPR, PIK3CB, PLA2G2E, PLEKHA3, POGZ, POLA1, POLR3GL, PPP1R21, PRDX4, PRKCB, PROZ, PSME3, RAB2B, RALGAPB, RBM5, RDH12, REL, RYR3, SEC31B, SGCG, SLC25A13, SLC44A4, SNX25, SOX6, SPTA1, SRGAP1, SSX2, STC1, SUCLG2, TIAM1, TIPRL, TLN2, TNPO1, TRAPPC9, TRPM8, TTBK2, TTC13, TTLL5, UBR2, UBXN7, UHRF1, USH2A, VPS35L, WDR44, WIPI2, WNK1, XAGE3, ZNF431, ZZEF1

Column: oncotarget-06-22038-s002.xlsx-MST_Loci_All_Cancers-GBM_Gene_Symbol
Genes (151): ABHD12B, ACOXL, ANAPC7, ARAP2, ARID1B, ARL13B, ASPH, ASPM, ATF7IP2, ATG3, BCAS1, BCO2, BMF, BMP5, BRD8, BRMS1L, BUB1, C2CD5, CBL, CBS, CBX8, CC2D1B, CCDC32, CCDC91, CDH16, CFAP221, CHRNA1, CHTOP, CLK3, CMAS, COL17A1, COL1A2, COL9A1, CORIN, CSMD3, DDX20, DDX60, DHX36, DICER1, EMB, ENAH, EPO, EVC, FAM117B, FANCL, FGFR2, FMO4, FOCAD, FRMD7, FUBP3, GARRE1, GBP5, GCNA, GLUD1, GTF3C6, GTPBP8, HAL, HEATR3, HIBADH, HLA-F, HSD17B8, HYDIN, ICA1L, INPP4B, ITFG1, KCNH5, KCTD20, KIZ, KLC1, LAMP1, LGI1, LTA, LTBP1, MANEA, MLIP, MTHFD2L, MTUS1, MYO1B, NBPF1, NMD3, NPAS2, NPAT, NRP1, NSUN5, NUFIP1, OFD1, OR51B5, OXR1, PABPC1, PATL1, PCCA, PDGFRA, PLS1, PLSCR2, POLQ, PON3, PPP1R21, PRKCB, PSME3, RAB24, RALGAPA1, RARS2, RBL1, RBM5, RCOR1, RYR1, SAAL1, SCRN3, SEMA3E, SETX, SLC25A13, SLC44A4, SLCO4C1, SNX25, SPOPL, SRRM1, SSX2, STRC, STRN3, SUCLG2, SUDS3, SULT1A1, SULT1C4, SYT10, SYTL2, TAX1BP1, TBL1X, TBP, TBPL2, THAP2, TLCD1, TMEM132D, TMX3, TNIK, TOMM22, TPCN1, TPTE2, TRAPPC8, TRDMT1, TRIM25, TRIM26, TRIM49, TRIML1, TRPC4, TSHR, TTC3, TTF2, TTLL5, UBR2, UBXN7, ZNF626

Column: oncotarget-06-22038-s002.xlsx-MST_Loci_All_Cancers-MEL_gene_symbol
Genes (143): ABCD3, ABCE1, ABCF2, ABHD12B, ACOXL, ACVR1, ADCY8, ADGRA3, ADGRG1, AKT3, ANLN, ARFGEF2, ARID1B, ARL13B, ASCC3, ATG2B, ATG3, ATM, ATN1, ATP6V0A4, ATP6V0E1, BAZ1B, BRD8, CAB39L, CACNA1E, CADM1, CBX3, CCDC6, CCDC88A, CD163L1, CDC16, CDH16, CDH2, CDS1, CHTOP, COL11A1, COMMD10, CPE, CYRIB, DCUN1D4, DDX20, DENND5A, DIP2B, DNAJC13, DNM3, DOCK7, EIF3A, ELMOD2, ERCC6, ESAM, EVC, FAM114A1, FAM241A, FAM8A1, FARP2, FGD6, FNDC3B, FUBP3, FXR1, GALNT1, GRIA1, GTF3C3, GUF1, GUSB, HAL, HAO1, HEPACAM2, HNRNPUL1, HSPH1, HTRA4, ICA1L, IFT38, IMPG1, INTS9, IPO7, ITSN2, KCNH5, KCNK10, KCTD15, KCTD20, KIF1B, KLHL3, LAMP1, LNX2, LRP1B, LRRC37A3, LRRK1, MAGI1, MAP7, MINDY3, MYCBP2, MYH15, NAB1, NCOA7, NCOR1, NEDD1, NEO1, NMD3, PCCA, PCK2, PDGFB, PDPR, PHF3, PIAS2, PKHD1L1, PPP1R21, PRDM2, PRDX4, PSME3, RDX, RNGTT, RPL30, RPS27L, SCN1A, SH3KBP1, SLC44A4, SLC71A1, SNRNP48, SNX29, SNX9, SPICE1, SRPK2, SSX2, SSX3, SUCO, SYCP2, TBX5, TLN2, TMA16, TNPO1, TOM1, TPP2, TRDMT1, TRIM25, TSGA10, TSPAN8, TUT4, UHRF1, WDR64, WIPI2, ZNF343, ZNF431, ZNF589

Column: oncotarget-06-22038-s002.xlsx-MST_Loci_All_Cancers-MB_gene_symbol
Genes (56): ACOXL, ADAM9, AKAP8L, ANKRD17, ARL13B, ATM, CCDC88A, CD163L1, CDC16, CDH16, CHN2, CHODL, CHTOP, COL4A3, CORIN, CUL7, DHX9, DNAJC13, EIF3A, EVC, EYA2, FAM241A, FGD6, FUBP3, GUSB, KCTD20, LAMP1, LNX2, LRRK1, MBIP, MYCBP2, MYO1B, NBPF1, NCOA7, NCOR1, NEO1, NPAT, P2RY11, PIAS2, PPP1R21, PSME3, PTPN4, RAI1, RERE, RYR1, SEC31B, SLC1A3, SLC28A1, SRGAP1, SSX3, TLN2, TMEM132D, TNPO1, TSPAN8, WDR59, XAGE3

Column: oncotarget-06-22038-s002.xlsx-MST_Loci_All_Cancers-BC_Gene_Symbol
Genes (227): ABCE1, ABHD12B, ACTN2, ACTR10, ADAM2, ADAMTSL3, ADTRP, AMBRA1, ANAPC7, ANGPT2, ANK3, ANKMY2, ARHGAP6, ARID3B, ASAP1, ATF6, ATP11C, ATXN2L, BAZ1A, BCAS1, BCAS4, BLTP3B, BRD8, C2CD3, C3orf49, C3orf52, C7orf33, CADPS, CCDC38, CCDC47, CCDC6, CD226, CDC16, CDK11B, CDS2, CENPP, CEP112, CFAP221, CHM, CHTOP, CLK4, CLYBL, CNOT10, COL1A2, COL4A1, COL4A6, COL9A1, COQ10B, CORIN, COX18, CREBBP, CRISP1, CRNKL1, CUL1, DAGLB, DARS2, DDHD1, DDX60, DEFB121, DGKD, DHX36, DHX40, DKC1, DMD, DNAH3, EFCAB6, EIF3A, EIF4G3, ELMO1, ENAH, ETFA, ETS2, EVC, EZH1, FABP2, FAM117B, FANCI, FCRL3, FLT4, FUBP1, FUBP3, GARRE1, GART, GCFC2, GCNA, GIGYF2, GLDN, GLUD1, GPATCH1, GPC3, GPX6, GRID2, HAL, HMCN1, HNRNPH2, HSP90AA1, HSPH1, HUWE1, HYCC2, ICA1L, IDE, INTS6, IPO7, ITCH, ITSN2, JAG1, KALRN, KCNH5, KCTD20, KDM1A, KIF1B, KLHL2, KMT2A, KMT2C, KRAS, LAMC1, LGI1, LIMCH1, LRBA, LRIG2, MAGI1, MCF2, MCM3, MICALL1, MME, MON2, MT1X, MTFMT, MYL6B, MYO9A, NCOR1, NDFIP2, NDUFAF6, NEDD9, NET1, NMD3, NPAS3, NPHP3, NUBP1, NUFIP1, NUP214, NUP54, NXF1, OFD1, OXCT1, OXR1, PANK2, PAPSS2, PATJ, PCYT1A, PDCD6IP, PDGFRA, PIAS2, PIGL, PIGN, PJVK, PLP2, POLE, POP4, POTEH, PRKCI, PRORP, PTK2, PTPN22, RALGAPA1, RAPGEF5, RASA1, RBL1, RBM5, RNF5, RWDD1, SAMD11, SAR1B, SCN2A, SGPP2, SLAMF1, SLC13A1, SLC25A27, SLC38A11, SLC71A2, SLCO1C1, SNX1, SOX6, SPHK2, SRGAP1, ST8SIA6, STC1, STRN3, STT3B, STX16, SULT1A1, TAB3, TAF15, TBC1D14, TBP, TBX5, TCL1B, TENM1, TIAM1, TLN2, TLR4, TM9SF3, TMC3, TMIE, TNKS2, TRAPPC8, TRDMT1, TRIM14, TRIM25, TRMU, UBA2, UBAC2, UBE3C, UTRN, VAV2, VMA12, VPS13B, VPS13C, VPS35, VPS53, WDR64, WRN, WWC3, XPO4, YTHDC1, ZC2HC1A, ZNF714

Column: oncotarget-06-22038-s002.xlsx-MST_Loci_All_Cancers-Unnamed_21
Genes (14): CORIN, DDX60, EVC, FUBP3, GCNA, KCTD20, KIF1B, LAMP1, NCOR1, NUFIP1, OFD1, OXR1, PSME3, TLN2
